Paper: PMC8120744
Gene lists read by software from the paper's tables and supplementary files (Rummagene). Names were converted to human gene symbols, whatever the organism studied; row order is not kept.

Column: 13287_2021_Article_2332.nxml--Target_gene
Caption: MiR-4**2**  Predicted consequential pairing of target region in the transcript and miR-424-5pCCND1VEGFACD40COX2INSR
Genes (5): INSR, MT-CO2, CCND1, VEGFA, CD40
